Paper: PMC3629138 (part 7 of 8)
Source: Rummagene, which extracts columns of genes from supplementary tables. Genes are given as human symbols even where the study used another organism, and not in the table's order.

Column: pone.0061975.s008.xlsx-ASE_T2-Ensembl
Caption: lists of genes that undergo AS comprised 13–19% of the expressed transcripts (Table 1, **Table S7**)  Alternative Splicing Events. (XLSX)  Click here for additional data file
Genes (1819): AAAS, AARS2, AASDH, ABAT, ABCA6, ABCB10, ABCC3, ABCC5, ABCD3, ABCF2, ABHD15, ABHD17C, ABHD18, ABHD2, ABHD6, ABI2, ABI3, ABL2, ABLIM1, ABR, ACAA2, ACACB, ACAD10, ACAT2, ACD, ACOT7, ACOT8, ACSM5, ACSS1, ACSS2, ADAM10, ADAM12, ADAM15, ADAMTS7, ADAT2, ADCK2, ADD3, ADGRB1, ADGRG5, ADI1, ADRA1B, AFG2A, AFG3L2, AGA, AGAP2, AGL, AGO1, AGPS, AGTPBP1, AHCTF1, AIDA, AIG1, AIP, AKAP1, AKAP12, AKAP13, AKAP9, AKNA, AKR1A1, ALCAM, ALDH16A1, ALDH3A2, ALDH3B1, ALDH3B2, ALDH9A1, ALDOA, ALG1, ALG14, ALG3, ALKBH8, ALMS1, ANAPC5, ANGEL2, ANKRA2, ANKRD27, ANKRD36B, ANKRD44, ANO10, ANO8, ANXA4, ANXA6, AP1S2, AP2A1, AP2A2, APBA1, APBB1IP, APC, APEH, APEX1, APIP, APMAP, APOBEC3A, APOBEC3B, ARF3, ARFGEF1, ARHGAP10, ARHGAP18, ARHGAP19, ARHGAP26, ARHGAP9, ARHGEF1, ARHGEF11, ARHGEF12, ARHGEF17, ARHGEF3, ARHGEF40, ARHGEF6, ARHGEF9, ARID1A, ARID1B, ARID4A, ARIH2, ARL13B, ARL4C, ARL6IP5, ARL6IP6, ARMC6, ARMC8, ARMC9, ARPC1B, ARV1, ASAH1, ASCC2, ASNS, ASPSCR1, ATAD2, ATAD3A, ATF6B, ATF7IP, ATG16L2, ATG2B, ATG4B, ATL3, ATM, ATN1, ATOSA, ATP10D, ATP2A2, ATP2B4, ATP5F1A, ATP5F1D, ATP6V0A1, ATP6V0E2, ATP6V1B2, ATP7A, ATP8A1, ATP9B, ATPAF1, ATRAID, ATRN, ATRX, ATXN1, ATXN3, B2M, B3GLCT, B3GNT5, B4GALT3, B4GALT4, BAALC, BAG1, BAG5, BAG6, BAIAP2, BAMBI, BAP1, BARD1, BAX, BAZ2B, BBS9, BCAS3, BCL11A, BCL2L1, BCL2L12, BCL2L13, BCL6, BCL7A, BCL7C, BCL9, BCR, BCS1L, BDP1, BICRAL, BIN1, BLOC1S4, BLOC1S6, BLTP1, BLTP2, BLZF1, BMP2K, BMP6, BORCS5, BPNT1, BPNT2, BPTF, BRAT1, BRD3, BRF1, BRI3BP, BRPF1, BTBD9, BTRC, BUB1, C1orf115, C2CD5, C2orf68, C3orf18, CABIN1, CABS1, CACNA1D, CACNA2D4, CACYBP, CAD, CALHM2, CAMK1, CAMK1D, CAMK1G, CAMK2D, CAMK2G, CAMKK1, CAMTA1, CAMTA2, CANX, CAPN1, CAPN7, CAPRIN2, CARF, CARHSP1, CARM1, CASD1, CASP2, CASP5, CASP9, CAT, CBFB, CBL, CBX6, CC2D1A, CCAR1, CCDC170, CCDC28A, CCDC69, CCDC73, CCDC9B, CCL28, CCNE1, CCNG1, CCNH, CCNY, CCS, CCT4, CCZ1B, CD1A, CD36, CD44, CD48, CD5L, CD82, CD99L2, CDC123, CDC42BPA, CDC45, CDCA7L, CDCA8, CDIP1, CDIPT, CDK19, CDK2AP1, CDK4, CDK5, CDK5RAP2, CDKN2A, CDKN2B, CEBPA, CEMIP, CENPC, CENPO, CENPU, CEP135, CEP192, CEP250, CEP85, CERK, CERT1, CES4A, CFAP251, CFAP46, CFAP97, CGNL1, CH25H, CHAF1A, CHD1, CHD9, CHMP7, CHORDC1, CHRNA7, CHRNB1, CHST11, CHST12, CHTF8, CIAPIN1, CIB1, CIITA, CILK1, CIZ1, CKAP2, CKAP4, CLASP2, CLASRP, CLEC16A, CLEC4A, CLEC7A, CLN5, CLN6, CLN8, CLPTM1L, CLSTN1, CLTC, CMTM1, CMTM3, CMTM4, CMTM7, CNIH4, CNKSR3, CNNM2, CNPY3, CNRIP1, CNTRL, COA1, COBL, COG2, COG4, COG6, COG7, COL4A5, COL5A3, COLGALT1, COMMD4, COPG2, COPS6, COPS7B, COQ2, COQ6, CORO1A, CORO1B, COX11, CPA3, CPNE3, CPPED1, CPSF4, CPT2, CREB5, CREBBP, CREBL2, CRYL1, CRYZ, CSF1R, CSNK1G2, CST3, CST5, CTBP1, CTC1, CTDP1, CTDSP1, CTDSPL, CTIF, CTNS, CTSA, CTSB, CTSH, CTTNBP2, CUL4B, CUL5, CUX1, CXCL11, CYB561D1, CYB5R1, CYC1, CYP27A1, CYREN, CYRIA, CYSLTR1, DAB2, DAPK1, DARS2, DBR1, DCAF1, DCAF13, DCAKD, DCLRE1C, DCPH1, DDRGK1, DDX20, DDX46, DECR2, DEF8, DELE1, DENND10, DENND1C, DENND4B, DEPDC1B, DEPTOR, DERA, DGKA, DGKQ, DGKZ, DGLUCY, DHCR7, DHRS4L2, DHRS9, DHX40, DHX58, DHX9, DIAPH1, DIDO1, DIMT1, DIP2A, DISC1, DKC1, DLEC1, DLGAP4, DMAC2, DNAAF1, DNAAF9, DNAH1, DNAH10, DNAH11, DNAH17, DNAH7, DNAH8, DNAJA3, DNAJA4, DNAJB5, DNAJC11, DNAJC4, DNMT1, DNMT3A, DOCK1, DOCK10, DOCK11, DOCK2, DOCK3, DOCK8, DOK2, DOK3, DPEP2, DPH1, DPY19L1, DPY30, DRAM1, DRC9, DSN1, DUOX1, DUSP3, DUSP7, DYM, DYNLL1, DYNLRB2, DYSF, EARS2, ECHDC1, EDRF1, EEIG1, EFEMP1, EFL1, EFNB1, EFTUD2, EGR2, EHBP1, EHMT2, EI24, EIF2AK1, EIF2AK2, EIF2AK4, EIF2B2, EIF2D, EIF3A, EIF3CL, EIF3G, EIF3L, EIF4EBP2, EIF4G3, ELF4, ELL3, ELMO1, ELP1, EMB, EMC1, EML3, EML4, ENOPH1, ENOSF1, ENPP2, EP400, EPAS1, EPB41, EPB41L1, EPB41L2, EPG5, EPN2, ERBIN, ERC1, ERCC1, ERCC2, ERCC6L2, ERGIC3, ERI3, ERICH1, ERLEC1, ERMP1, ERO1A, ESYT1, ESYT2, ETF1, EVI5, EVL, EXO5, EXOC4, EXOC5, EXOC6, EXT1, EXTL3, EYA3, F11R, FADS1, FAF1, FAM107A, FAM114A2, FAM149B1, FAM168A, FAM199X, FAM219B, FAM8A1, FAN1, FANCA, FARP1, FARS2, FASTKD1, FBF1, FBXL14, FBXL17, FBXL18, FBXL19, FBXO11, FBXO25, FBXO3, FBXO38, FBXO43, FBXW8, FCAMR, FCHO1, FCRL3, FDFT1, FER, FGD3, FGD4, FGD5, FGD6, FGFR1, FGL2, FHIP1B, FHIP2B, FHL1, FJX1, FKBP1A, FLI1, FLNB, FLVCR1, FLYWCH1, FLYWCH2, FMNL2, FN1, FNBP1L, FNDC10, FOCAD, FOXJ2, FOXN3, FOXP1, FOXQ1, FRA10AC1, FRMD4A, FRMD4B, FRY, FRYL, FST, FSTL4, FTO, FUCA2, FURIN, FUS, FXN, FYB1, FZD4, GABPA, GALC, GALNT12, GALNT7, GALNTL6, GALT, GAS2L1, GAS2L3, GAS7, GASK1B, GATAD1, GATAD2B, GBA1, GBA2, GBP5, GCC2, GCH1, GCNT4, GCSAM, GDE1, GDPD5, GEMIN5, GEN1, GFM2, GGA2, GHDC, GIMAP6, GIPC1, GIT1, GIT2, GJB2, GLCE, GLG1, GLO1, GLUL, GLYR1, GMCL1, GMPR2, GNAI2, GNAQ, GNAS, GOLGA8K, GOLGA8N, GOLGA8O, GOLGA8R, GOLGB1, GORASP1, GOT1, GOT2, GPAA1, GPI, GPR107, GPR155, GRAMD1A, GRB10, GRIK2, GRK2, GRK6, GSDMD, GSDME, GSE1, GSN, GSPT1, GSTP1, GTF3C2, GTPBP10, GTPBP8, GUCY1A1, GUCY1B1, GUSB, GYG1, HACD4, HACL2, HADH, HARS1, HAS1, HAUS1, HCFC2, HCLS1, HCN2, HDAC2, HDAC3, HDAC4, HDAC5, HDGFL2, HEATR5B, HEATR6, HECA, HECTD1, HELLS, HELZ2, HEMK1, HERC1, HERC2, HERC3, HERC5, HERC6, HERPUD2, HEXA, HGSNAT, HIPK2, HK1, HLCS, HLTF, HMBOX1, HMBS, HMGCR, HNRNPA3, HNRNPAB, HNRNPC, HNRNPDL, HOMER2, HPS1, HSD17B10, HSD17B4, HSF1, HSPA14, HSPG2, HSPH1, HTT, HVCN1, HYCC1, HYOU1, IARS1, IARS2, ICA1, ICMT, IDH1, IER5L, IFFO1, IFI27, IFNGR1, IFNL1, IFT52, IGF1R, IGSF9B, IK, IKBKB, IKZF1, IL13RA1, IL16, IL17RA, IL18BP, IL1RN, IL22RA2, IL27RA, IL4I1, ILF3, IMPACT, IMPDH2, ING3, ING4, INHBA, INKA2, INPP1, INPP4A, INPP5A, INPP5B, INPP5D, INPP5F, INPPL1, INTS1, INTS10, INTS2, INTS3, INTS4, IPO11, IPO13, IPO5, IPO8, IPO9, IQCB1, IQSEC2, IQSEC3, IRF2BP2, IRF8, IRGQ, ISL2, ISOC2, ITGAL, ITGB5, ITPKB, ITPR2, ITPR3, ITSN1, ITSN2, JARID2, JMJD1C, JTB, KANK1, KANSL2, KAT14, KATNB1, KCTD20, KCTD5, KHDRBS3, KHSRP, KIAA0586, KIDINS220, KIF13A, KIF16B, KIF26B, KIFC2, KIFC3, KLF7, KLHDC3, KLHL18, KLHL5, KLHL7, KNTC1, KPNA3, KRAS, KRTCAP2, LAMA3, LAMB2, LAMC2, LANCL2, LAPTM4B, LAS1L, LAT2, LBR, LCMT1, LDAH, LDB1, LDLRAP1, LETM1, LETMD1, LGR4, LHFPL2, LILRA2, LILRA6, LIMA1, LIMD2, LMBR1, LMF2, LONP2, LOXL3, LPCAT2, LPCAT4, LPIN1, LRBA, LRPPRC, LRRC37A2, LRRC8A, LRRC8C, LRRFIP1, LRRK2, LSAMP, LTA, LTV1, LUC7L2, LY96, LYPLA1, LYRM4, M1AP, MAGED1, MAGED2, MAN1C1, MAN2A1, MAN2B2, MAP1A, MAP2K3, MAP2K5, MAP2K6, MAP3K12, MAP3K13, MAP3K2, MAP3K20, MAP3K21, MAP3K3, MAP4K1, MAPK9, MAPKAPK3, MAPT, MARCHF2, MARCHF8, MARF1, MARS1, MARVELD1, MAST3, MAST4, MATN2, MBNL1, MBOAT2, MBP, MBTPS1, MCM2, MCM3, MCM3AP, MCM4, MCM6, MCM8, MCM9, MCUR1, MDH1, MDN1, MED24, MED29, MED8, MEGF8, MEGF9, MELTF, MET, METAP1, METTL14, METTL25B, METTL2A, MFSD11, MFSD6, MGAT4A, MGAT4B, MICAL1, MICB, MICU1, MID2, MINK1, MITF, MKNK1, MKRN2, MLEC, MLLT1, MLXIP, MMP1, MMS22L, MNT, MOB1A, MON1B, MORC2, MOSMO, MPHOSPH8, MPP4, MPPE1, MPRIP, MPV17L2, MPZL3, MRI1, MRPL15, MRPL19, MRPL2, MRPL3, MRPL58, MRPS27, MRTO4, MS4A6A, MSANTD4, MSH2, MSL1, MSL3, MSRB1, MTA1, MTAP, MTCH1, MTCL2, MTF2, MTFMT, MTFR2, MTHFD1L, MTM1, MTMR14, MTMR2, MTMR3, MTO1, MTOR, MTR, MTREX, MUC4, MUS81, MX1, MXD4, MYBBP1A, MYBL2, MYCBP, MYCBP2, MYH15, MYL12A, MYLIP, MYO18A, MYO1A, MYO1D, MYO1F, MYO5A, MYO7A, MYSM1, N4BP2, N4BP2L1, NAA16, NAA40, NAALADL2, NADK2, NAGA, NAGK, NAGLU, NAGPA, NANP, NAPSA, NAV1, NAXE, NBEA, NBR1, NCAPD2, NCAPD3, NCAPG, NCAPH2, NCEH1, NCF2, NCKAP1L, NCKAP5L, NCKIPSD, NCOA2, NCOA7, NCOR1, NDC1, NDOR1, NDRG2, NDRG3, NDRG4, NDUFAF8, NDUFB5, NDUFV1, NEDD4L, NEK3, NEK9, NEURL4, NF2, NFAM1, NFAT5, NFATC3, NFS1, NFX1, NFXL1, NFYB, NHERF1, NHLRC2, NIN, NINJ1, NIPAL3, NISCH, NKD2, NKTR, NLK, NLRC4, NLRC5, NMD3, NME4, NOA1, NOCT, NOLC1, NPEPPS, NPIPB9, NPM1, NPR1, NRDE2, NSD3, NSMAF, NSUN4, NSUN6, NT5DC2, NT5M, NTPCR, NUDCD3, NUDT9, NUP153, NUP214, NUP42, NXF1, NXPE3, OASL, OAT, OBI1, ODC1, OGG1, OGT, OPN3, OR2J3, OR2T34, ORC4, OSBPL11, OSBPL1A, OTOG, OTUB1, OTUD6B, OTULINL, OXLD1, P2RY6, P3H1, PABIR2, PACS1, PACS2, PAFAH1B1, PAK1, PAPSS1, PARP1, PARP14, PARP8, PATZ1, PAWR, PBX2, PC, PCBP2, PCCA, PCED1B, PCF11, PCK2, PCLAF, PCNT, PCYOX1L, PDCD11, PDCD2L, PDE3B, PDE4DIP, PDGFC, PDHA1, PDHB, PDP2, PDPR, PDXDC1, PDXK, PDZD11, PELP1, PER3, PEX1, PFAS, PFKFB2, PFKFB3, PFKFB4, PGAM5, PGGT1B, PGM2, PGPEP1, PHB1, PHF10, PHF20, PHF20L1, PHF21A, PHF3, PHKB, PHLDA1, PHOSPHO1, PHTF2, PICALM, PIGK, PIGN, PIGU, PIGX, PIK3C2A, PIK3C2B, PIK3CB, PIK3R1, PIK3R2, PIP4K2A, PIPOX, PISD, PKD1, PKD2, PLA2R1, PLAU, PLB1, PLCB2, PLCD1, PLCG1, PLD3, PLEC, PLEKHA5, PLIN3, PLOD1, PLOD2, PLOD3, PLPBP, PLPP1, PLPPR2, PLRG1, PLSCR3, PLXDC2, PLXND1, PM20D2, PMPCA, PMS2, PMVK, PNPLA6, PNPO, POC1A, POLA1, POLD1, POLE3, POLK, POLR1A, POLR2C, POLR3GL, PON2, POP5, PORCN, POT1, PPA2, PPARG, PPARGC1B, PPCS, PPEF2, PPFIA1, PPFIBP1, PPIL3, PPIP5K1, PPM1L, PPM1M, PPP1R16A, PPP1R21, PPP1R7, PPP2R2B, PPP2R5D, PPP2R5E, PPP3CB, PPP5C, PRAM1, PRCP, PRDM15, PRDM8, PREX1, PRKACA, PRKACB, PRKCB, PRKDC, PRMT2, PRMT7, PRMT9, PROS1, PROSER1, PRPF40A, PRPF6, PRR11, PRR12, PSD4, PSIP1, PSMC2, PSMC5, PSTPIP1, PSTPIP2, PTCD2, PTCD3, PTDSS1, PTER, PTGER2, PTGES3L-AARSD1, PTGFRN, PTGR3, PTGS1, PTP4A2, PTPA, PTPN11, PTPN18, PTPN7, PTPRE, PTPRO, PWP2, PWWP3A, PXK, PXN, PYGB, QARS1, QPCT, QPRT, QSER1, R3HCC1L, R3HDM1, RAB11FIP4, RAB15, RAB29, RAB3GAP2, RAB6C, RAB7A, RAB8A, RABEPK, RABGAP1, RABL3, RACGAP1, RAD50, RALBP1, RALGAPA1, RALGAPA2, RANBP17, RANBP3L, RAP1GAP, RAP1GAP2, RAP2C, RASAL3, RBL1, RBL2, RBPJ, RCBTB2, RDH13, REEP4, REEP5, RELL2, REPIN1, RETREG3, REV3L, RFC3, RFT1, RFX5, RGCC, RGL1, RGL2, RGP1, RGS14, RGS18, RHOT1, RHOU, RHPN1, RIC8A, RIF1, RIMS2, RIN3, RIOX2, RIPOR1, RIPOR2, RIT1, RLIM, RMND1, RMND5A, RNASEL, RNF123, RNF138, RNF20, RNF31, RNF38, RNPC3, RNPEPL1, ROBO3, ROGDI, RORB, RPA1, RPGR, RPL27, RPL6, RPP30, RPS23, RPS6KA2, RPS8, RREB1, RRP1B, RRP7A, RSPH3, RSPRY1, RTF1, RTKN, RTTN, RUFY4, RXRA, SAE1, SAP130, SARDH, SARS2, SCAF1, SCAF11, SCAMP4, SCAND1, SCAPER, SCCPDH, SCFD1, SCFD2, SCN3A, SCN9A, SCP2, SDC3, SDR39U1, SEC63, SEMG1, SEPTIN7, SEPTIN8, SERGEF, SERINC2, SERPINH1, SESN2, SETD2, SETD7, SETDB1, SETX, SFI1, SFMBT1, SFXN1, SFXN3, SGPL1, SGPP1, SGTA, SH3GLB2, SH3PXD2A, SH3RF3, SHARPIN, SHISA5, SHLD2, SHMT2, SHPK, SHPRH, SHTN1, SIDT2, SIL1, SIPA1, SIRT3, SKAP2, SKI, SLAMF8, SLC10A7, SLC12A2, SLC12A4, SLC12A6, SLC12A9, SLC16A3, SLC16A6, SLC17A5, SLC17A9, SLC18A2, SLC1A5, SLC22A5, SLC23A2, SLC25A10, SLC25A23, SLC25A29, SLC25A36, SLC25A37, SLC25A43, SLC26A11, SLC26A6, SLC27A2, SLC27A3, SLC29A3, SLC30A4, SLC30A9, SLC35B1, SLC35B2, SLC35C1, SLC35D1, SLC36A4, SLC37A4, SLC38A12, SLC38A2, SLC39A1, SLC39A10, SLC39A6, SLC3A2, SLC44A1, SLC48A1, SLC49A3, SLC49A4, SLC4A11, SLC4A2, SLC66A1, SLC6A12, SLC7A7, SLC7A8, SLC8B1, SLC9A1, SLC9A3, SLCO2B1, SLCO3A1, SLF2, SMARCA2, SMARCA4, SMARCC1, SMARCC2, SMC2, SMG1, SMIM29, SMIM3, SMPD2, SMUG1, SMURF2, SNAP23, SNAP29, SNAPC2, SNED1, SNN, SNRNP200, SNRNP25, SNX10, SNX13, SNX16, SNX2, SNX29, SNX30, SNX8, SOAT1, SON, SORBS1, SORBS3, SP100, SPAG5, SPAST, SPATA13, SPATA20, SPATA21, SPCS1, SPHK1, SPINT1, SPINT2, SPON2, SPOPL, SPPL2B, SPTBN1, SRBD1, SREBF1, SREK1, SRPK1, SRPK2, SRRM1, SRRM2, SRSF5, SS18L1, SSBP3, SSH2, SSH3, SSR3, SSRP1, ST3GAL6, ST6GAL1, STAB1, STAC, STAG1, STARD3, STARD7, STARD9, STAT4, STIL, STK11, STK32C, STK36, STRADB, STRN, STX10, STXBP1, SUCNR1, SUDS3, SUFU, SUGP1, SULF2, SUMF2, SUN1, SUOX, SYAP1, SYK, SYNE1, SYNJ2, SYT17, TAB3, TADA1, TADA3, TAF12, TAMM41, TANC2, TARBP1, TARS3, TAS2R20, TATDN3, TBC1D10C, TBC1D24, TBC1D2B, TBC1D31, TBC1D5, TBC1D8, TBC1D9B, TBCB, TBCD, TBCK, TBX21, TBXAS1, TCF12, TCOF1, TDP1, TENT4A, TEP1, TERF2, TEX2, TFAM, TFEB, TGFBI, TGFBR2, TGFBRAP1, THADA, THAP11, THAP12, THEM4, THOC1, THOC5, THYN1, TIMP1, TK1, TK2, TLE4, TLN2, TLR3, TM6SF1, TM9SF2, TM9SF3, TM9SF4, TMA7, TMC8, TMCC1, TMED1, TMEM129, TMEM130, TMEM131L, TMEM135, TMEM14A, TMEM150A, TMEM164, TMEM168, TMEM170B, TMEM175, TMEM183A, TMEM201, TMEM209, TMEM230, TMEM236, TMEM254, TMEM26, TMEM45B, TMEM59, TMEM63A, TMEM63C, TMEM65, TMEM71, TMEM87A, TMEM94, TMIGD3, TMOD3, TMT1A, TMX4, TNFAIP2, TNFRSF11A, TNFRSF1B, TNFRSF9, TNFSF15, TNK2, TNKS2, TNPO2, TNRC6B, TNS1, TNS3, TOB1, TOM1, TOP1MT, TOP2A, TOP2B, TOR1AIP1, TP53I11, TPCN1, TPR, TPRG1L, TRAF1, TRAF3IP2, TRAF7, TRAM2, TRAP1, TRAPPC12, TRERF1, TRIM10, TRIM32, TRIM41, TRIM67, TRIM8, TRIO, TRIP10, TRMT1L, TRMT44, TRPM4, TRPS1, TSC2, TSC22D1, TSLIG3A, TSNARE1, TSPAN17, TSPAN4, TTC21A, TTC21B, TTC28, TTC3, TTC7A, TTLL4, TTN, TTYH2, TUBG1, TUBGCP4, TULP4, TUT7, TWSG1, TYK2, TYMS, TYRO3, TYSND1, TYW1, UBAC1, UBAP1L, UBE3A, UBE3B, UBE4B, UBL7, UBXN6, UFD1, UGP2, ULK2, ULK4, UNC119B, UNC13B, UNC13D, UNC5C, UNC93B1, UPF2, UQCC2, UQCR11, UQCRC1, UQCRC2, URB2, URI1, USF2, USP14, USP24, USP3, USP31, USP32, USP34, USP36, USP4, USP48, USP6, USP7, USP8, UTP3, UTRN, UVRAG, VAMP3, VAMP8, VARS1, VARS2, VASH1, VAV3, VCAN, VCL, VEPH1, VGLL2, VPS13A, VPS13B, VPS29, VPS35L, VPS41, VPS45, VTI1A, VWA8, WARS1, WAS, WASHC1, WDFY2, WDFY3, WDFY4, WDR18, WDR3, WDR37, WDR41, WDR44, WDR46, WDR48, WDR54, WDR70, WDR77, WDR81, WDR91, WDTC1, WEE1, WIPI1, WNK1, WWC2, XAF1, XBP1, XKR3, XPO7, XPOT, XPR1, XRCC5, YIPF6, YKT6, YPEL2, YPEL4, YTHDC2, YY1, ZBTB20, ZBTB4, ZBTB40, ZBTB44, ZBTB48, ZBTB7C, ZC3H14, ZC3H15, ZCCHC2, ZDHHC24, ZDHHC4, ZEB2, ZFAND2B, ZFYVE27, ZHX3, ZIC2, ZMIZ1, ZMYM2, ZMYM3, ZMYM4, ZMYND11, ZNF106, ZNF146, ZNF185, ZNF226, ZNF236, ZNF266, ZNF280C, ZNF302, ZNF326, ZNF385A, ZNF414, ZNF451, ZNF469, ZNF473, ZNF561, ZNF589, ZNF652, ZNF721, ZNF74, ZNF761, ZNF804A, ZNF805, ZNF808, ZNF83, ZNF90, ZYG11B

Column: pone.0061975.s008.xlsx-ASE_T2-symbol
Caption: lists of genes that undergo AS comprised 13–19% of the expressed transcripts (Table 1, **Table S7**)  Alternative Splicing Events. (XLSX)  Click here for additional data file
Genes (1824): AAAS, AARS2, AARSD1, AASDH, ABAT, ABCA6, ABCB10, ABCC3, ABCC5, ABCD3, ABCF2, ABHD15, ABHD17C, ABHD18, ABHD2, ABHD6, ABI2, ABI3, ABL2, ABLIM1, ABR, ACAA2, ACACB, ACAD10, ACAT2, ACD, ACOT7, ACOT8, ACSM5, ACSS1, ACSS2, ADAM10, ADAM12, ADAM15, ADAMTS7, ADAT2, ADCK2, ADD3, ADGRB1, ADGRG5, ADI1, ADORA3, ADRA1B, AFG2A, AFG3L2, AGA, AGAP2, AGL, AGO1, AGPS, AGTPBP1, AHCTF1, AIDA, AIG1, AIP, AKAP1, AKAP12, AKAP13, AKAP9, AKNA, AKR1A1, ALCAM, ALDH16A1, ALDH3A2, ALDH3B1, ALDH3B2, ALDH9A1, ALDOA, ALG1, ALG14, ALG3, ALKBH8, ALMS1, ANAPC5, ANGEL2, ANKRA2, ANKRD27, ANKRD36B, ANKRD44, ANO10, ANO8, ANXA4, ANXA6, AP1S2, AP2A1, AP2A2, APBA1, APBB1IP, APC, APEH, APEX1, APIP, APMAP, APOBEC3A, APOBEC3B, ARF3, ARFGEF1, ARHGAP10, ARHGAP18, ARHGAP19, ARHGAP26, ARHGAP9, ARHGEF1, ARHGEF11, ARHGEF12, ARHGEF17, ARHGEF3, ARHGEF40, ARHGEF6, ARHGEF9, ARID1A, ARID1B, ARID4A, ARIH2, ARL13B, ARL4C, ARL6IP5, ARL6IP6, ARMC6, ARMC8, ARMC9, ARPC1B, ARV1, ASAH1, ASB3, ASCC2, ASNS, ASPSCR1, ATAD2, ATAD3A, ATF6B, ATF7IP, ATG16L2, ATG2B, ATG4B, ATL3, ATM, ATN1, ATOSA, ATP10D, ATP2A2, ATP2B4, ATP5F1A, ATP5F1D, ATP6V0A1, ATP6V0E2, ATP6V1B2, ATP7A, ATP8A1, ATP9B, ATPAF1, ATRAID, ATRN, ATRX, ATXN1, ATXN3, B2M, B3GLCT, B3GNT5, B4GALT3, B4GALT4, BAALC, BAG1, BAG5, BAG6, BAHCC1, BAIAP2, BAMBI, BAP1, BARD1, BAX, BAZ2B, BBS9, BCAS3, BCL11A, BCL2L1, BCL2L12, BCL2L13, BCL6, BCL7A, BCL7C, BCL9, BCR, BCS1L, BDP1, BICRAL, BIN1, BLOC1S4, BLOC1S6, BLTP1, BLTP2, BLZF1, BMP2K, BMP6, BORCS5, BPNT1, BPNT2, BPTF, BRAT1, BRD3, BRF1, BRI3BP, BRPF1, BTBD9, BTRC, BUB1, C1orf115, C2CD5, C2orf68, C3orf18, CABIN1, CABS1, CACNA1D, CACNA2D4, CACYBP, CAD, CALHM2, CAMK1, CAMK1D, CAMK1G, CAMK2D, CAMK2G, CAMKK1, CAMTA1, CAMTA2, CANX, CAPN1, CAPN7, CAPRIN2, CARF, CARHSP1, CARM1, CASD1, CASP2, CASP5, CASP9, CAT, CBFB, CBL, CBX6, CC2D1A, CCAR1, CCDC170, CCDC28A, CCDC69, CCDC73, CCDC9B, CCL28, CCL3, CCNE1, CCNG1, CCNH, CCNY, CCS, CCT4, CCZ1B, CD1A, CD36, CD44, CD48, CD5L, CD82, CD99L2, CDC123, CDC42BPA, CDC45, CDCA7L, CDCA8, CDIP1, CDIPT, CDK19, CDK2AP1, CDK4, CDK5, CDK5RAP2, CDKN2A, CDKN2B, CEBPA, CEMIP, CENPC, CENPO, CENPU, CEP135, CEP192, CEP250, CEP85, CERK, CERT1, CES4A, CFAP251, CFAP46, CFAP97, CGNL1, CH25H, CHAF1A, CHD1, CHD9, CHMP7, CHN2, CHORDC1, CHRNA7, CHRNB1, CHST11, CHST12, CHTF8, CIAPIN1, CIB1, CIITA, CILK1, CIZ1, CKAP2, CKAP4, CLASP2, CLASRP, CLEC16A, CLEC4A, CLEC7A, CLN5, CLN6, CLN8, CLPTM1L, CLSTN1, CLTC, CMTM1, CMTM3, CMTM4, CMTM7, CNIH4, CNKSR3, CNNM2, CNPY3, CNRIP1, CNTRL, COA1, COBL, COG2, COG4, COG6, COG7, COL4A5, COL5A3, COLGALT1, COMMD4, COPG2, COPS6, COPS7B, COQ2, COQ6, CORO1A, CORO1B, COX11, CPA3, CPNE3, CPPED1, CPSF4, CPT2, CREB5, CREBBP, CREBL2, CRYL1, CRYZ, CSF1R, CSNK1G2, CST3, CST5, CTBP1, CTC1, CTDP1, CTDSP1, CTDSPL, CTIF, CTNS, CTSA, CTSB, CTSH, CTTNBP2, CUL4B, CUL5, CUX1, CXCL11, CYB561D1, CYB5R1, CYC1, CYP27A1, CYREN, CYRIA, CYSLTR1, DAB2, DAPK1, DARS2, DBR1, DCAF1, DCAF13, DCAKD, DCLRE1C, DCPH1, DDRGK1, DDX20, DDX46, DECR2, DEF8, DELE1, DENND10, DENND1C, DENND4B, DEPDC1B, DEPTOR, DERA, DGKA, DGKQ, DGKZ, DGLUCY, DHCR7, DHRS11, DHRS4L2, DHRS9, DHX40, DHX58, DHX9, DIAPH1, DIDO1, DIMT1, DIP2A, DISC1, DKC1, DLEC1, DLGAP4, DMAC2, DNAAF1, DNAAF9, DNAH1, DNAH10, DNAH11, DNAH17, DNAH7, DNAH8, DNAJA3, DNAJA4, DNAJB5, DNAJC11, DNAJC4, DNMT1, DNMT3A, DOCK1, DOCK10, DOCK11, DOCK2, DOCK3, DOCK8, DOK2, DOK3, DPEP2, DPH1, DPY19L1, DPY30, DRAM1, DRC9, DSN1, DUOX1, DUSP3, DUSP7, DYM, DYNLL1, DYNLRB2, DYSF, EARS2, ECHDC1, EDRF1, EEIG1, EFEMP1, EFNB1, EFTUD2, EGR2, EHBP1, EHMT2, EI24, EIF2AK1, EIF2AK2, EIF2AK4, EIF2B2, EIF2D, EIF3A, EIF3CL, EIF3G, EIF3L, EIF4EBP2, EIF4G3, ELF4, ELL3, ELMO1, ELP1, EMB, EMC1, EML3, EML4, ENOPH1, ENOSF1, ENPP2, EP400, EPAS1, EPB41, EPB41L1, EPB41L2, EPG5, EPN2, ERBIN, ERC1, ERCC1, ERCC2, ERCC6L2, ERGIC3, ERI3, ERICH1, ERLEC1, ERMP1, ERO1A, ESYT1, ESYT2, ETF1, EVI5, EVL, EXO5, EXOC4, EXOC5, EXOC6, EXT1, EXTL3, EYA3, F11R, FADS1, FAF1, FAM107A, FAM114A2, FAM149B1, FAM168A, FAM199X, FAM219B, FAM8A1, FAN1, FANCA, FARP1, FARS2, FASTKD1, FBF1, FBXL14, FBXL17, FBXL18, FBXL19, FBXO11, FBXO17, FBXO25, FBXO3, FBXO38, FBXO43, FBXW8, FCAMR, FCHO1, FCRL3, FDFT1, FER, FGD3, FGD4, FGD5, FGD6, FGFR1, FGL2, FHIP1B, FHIP2B, FHL1, FJX1, FKBP1A, FLI1, FLNB, FLVCR1, FLYWCH1, FLYWCH2, FMNL2, FN1, FNBP1L, FOCAD, FOXJ2, FOXN3, FOXP1, FOXQ1, FRA10AC1, FRMD4A, FRMD4B, FRY, FRYL, FST, FSTL4, FTO, FUCA2, FURIN, FUS, FXN, FYB1, FZD4, GABPA, GALC, GALNT12, GALNT7, GALNTL6, GALT, GAN, GAS2L1, GAS2L3, GAS7, GASK1B, GATAD1, GATAD2B, GBA1, GBA2, GBP5, GCC2, GCH1, GCNT4, GCSAM, GDE1, GDPD5, GEMIN5, GEN1, GFM2, GGA2, GHDC, GIMAP6, GIPC1, GIT1, GIT2, GJB2, GLCE, GLG1, GLO1, GLUL, GLYR1, GMCL1, GMPR2, GNAI2, GNAQ, GNAS, GOLGB1, GORASP1, GOT1, GOT2, GPAA1, GPI, GPR107, GPR155, GRAMD1A, GRB10, GRIK2, GRK2, GRK6, GSDMD, GSDME, GSE1, GSN, GSPT1, GSTP1, GTF2I, GTF3C2, GTPBP10, GTPBP8, GUCY1A1, GUCY1B1, GUSB, GYG1, HACD4, HACL2, HADH, HARS1, HAS1, HAUS1, HCFC2, HCLS1, HCN2, HDAC2, HDAC3, HDAC4, HDAC5, HEATR5B, HEATR6, HECA, HECTD1, HELLS, HEMK1, HERC1, HERC2, HERC3, HERC5, HERC6, HERPUD2, HEXA, HGSNAT, HIPK2, HK1, HLCS, HLTF, HMBOX1, HMBS, HMGCR, HNRNPA3, HNRNPAB, HNRNPC, HNRNPDL, HOMER2, HPS1, HSD17B10, HSD17B4, HSF1, HSPA14, HSPG2, HSPH1, HTT, HVCN1, HYCC1, HYOU1, IARS1, IARS2, ICA1, ICMT, IDH1, IER5L, IFFO1, IFI27, IFNGR1, IFNL1, IFT52, IGF1R, IGSF9B, IK, IKBKB, IKZF1, IL13RA1, IL16, IL17RA, IL18BP, IL1RN, IL22RA2, IL27RA, IL4I1, ILF3, IMPACT, IMPDH2, ING3, ING4, INHBA, INKA2, INPP1, INPP4A, INPP5A, INPP5B, INPP5D, INPP5F, INPPL1, INTS1, INTS10, INTS2, INTS3, INTS4, IPO11, IPO13, IPO5, IPO8, IPO9, IQCB1, IQSEC2, IQSEC3, IRF2BP2, IRF8, IRGQ, ISL2, ISOC2, ITGAL, ITGB5, ITPKB, ITPR2, ITPR3, ITSN1, ITSN2, JARID2, JMJD1C, JTB, KANK1, KANSL2, KATNB1, KCTD20, KCTD5, KHDRBS3, KHSRP, KIAA0586, KIDINS220, KIF13A, KIF16B, KIF26B, KIFC2, KIFC3, KLF7, KLHDC3, KLHL18, KLHL5, KLHL7, KNTC1, KPNA3, KRAS, KRTCAP2, LAMA3, LAMB2, LAMC2, LANCL2, LAPTM4B, LAS1L, LAT2, LBR, LCMT1, LDAH, LDB1, LDLRAP1, LETM1, LETMD1, LGR4, LHFPL2, LILRA2, LILRA6, LIMA1, LIMD2, LMBR1, LMF2, LONP2, LOXL3, LPCAT2, LPCAT4, LPIN1, LRBA, LRPPRC, LRRC37A2, LRRC8A, LRRC8C, LRRFIP1, LRRK2, LSAMP, LTA, LTV1, LUC7L2, LY96, LYPLA1, LYRM4, M1AP, MAGED1, MAGED2, MAN1C1, MAN2A1, MAN2B2, MAP1A, MAP2K3, MAP2K5, MAP2K6, MAP3K12, MAP3K13, MAP3K2, MAP3K3, MAP4K1, MAPK9, MAPKAPK3, MAPT, MARCHF2, MARCHF8, MARF1, MARVELD1, MAST3, MAST4, MATN2, MBNL1, MBOAT2, MBP, MBTPS1, MCM2, MCM3, MCM3AP, MCM4, MCM6, MCM8, MCM9, MCUR1, MDH1, MDN1, MED24, MED29, MED8, MEGF8, MEGF9, MELTF, MET, METAP1, METTL14, METTL25B, METTL2A, MFSD11, MFSD6, MGAT4A, MGAT4B, MICAL1, MICB, MICU1, MID2, MINK1, MITF, MKNK1, MKRN2, MLEC, MLLT1, MLXIP, MMP1, MMS22L, MNT, MOB1A, MON1B, MORC2, MOSMO, MPHOSPH8, MPP4, MPPE1, MPRIP, MPV17L2, MPZL3, MRI1, MRPL15, MRPL19, MRPL2, MRPL3, MRPL45, MRPL58, MRPS27, MRTO4, MS4A6A, MSANTD4, MSH2, MSL1, MSL3, MSRB1, MTA1, MTAP, MTCH1, MTCL2, MTF2, MTFMT, MTFR2, MTHFD1L, MTM1, MTMR14, MTMR2, MTMR3, MTO1, MTOR, MTR, MTREX, MUC4, MUS81, MX1, MXD4, MYBBP1A, MYBL2, MYCBP, MYCBP2, MYH15, MYL12A, MYLIP, MYO18A, MYO19, MYO1A, MYO1D, MYO1F, MYO5A, MYO7A, MYSM1, N4BP2, N4BP2L1, NAA16, NAA40, NAALADL2, NADK2, NAGA, NAGK, NAGLU, NAGPA, NANP, NAPSA, NAV1, NAXE, NBEA, NBPF11, NBR1, NCAPD2, NCAPD3, NCAPG, NCAPH2, NCEH1, NCF2, NCKAP1L, NCKAP5L, NCKIPSD, NCOA2, NCOA7, NCOR1, NDC1, NDOR1, NDRG2, NDRG3, NDRG4, NDUFAF8, NDUFB5, NDUFV1, NEDD4L, NEK3, NEK9, NEURL4, NF2, NFAM1, NFAT5, NFATC3, NFS1, NFX1, NFXL1, NFYB, NHERF1, NHLRC2, NIN, NINJ1, NIPAL3, NISCH, NKD2, NKTR, NLK, NLRC4, NLRC5, NMD3, NME4, NOA1, NOCT, NOLC1, NOMO2, NPEPPS, NPM1, NPR1, NRDE2, NSD3, NSMAF, NSUN4, NSUN6, NT5DC2, NT5M, NTPCR, NUDCD3, NUDT9, NUP153, NUP214, NUP42, NXF1, NXPE3, OASL, OAT, OBI1, ODC1, OGG1, OGT, OPN3, OR2J3, OR2T34, ORC4, OSBPL11, OSBPL1A, OTOG, OTUB1, OTUD6B, OTULINL, OXLD1, P2RY6, P3H1, PABIR2, PACS1, PACS2, PAFAH1B1, PAK1, PAPSS1, PARP1, PARP14, PARP8, PATZ1, PAWR, PBX2, PC, PCBP2, PCCA, PCED1B, PCF11, PCGF2, PCK2, PCLAF, PCNT, PCYOX1L, PDCD11, PDCD2L, PDE3B, PDE4DIP, PDGFC, PDHA1, PDHB, PDP2, PDPR, PDXDC1, PDXK, PDZD11, PER3, PEX1, PFAS, PFKFB2, PFKFB3, PFKFB4, PGAM5, PGGT1B, PGM2, PGPEP1, PHB1, PHF10, PHF20, PHF20L1, PHF21A, PHF3, PHKB, PHLDA1, PHOSPHO1, PHTF2, PICALM, PIGK, PIGN, PIGU, PIGX, PIK3C2A, PIK3C2B, PIK3CB, PIK3R1, PIK3R2, PIK3R6, PIP4K2A, PIPOX, PISD, PKD1, PKD2, PLA2R1, PLAU, PLB1, PLCB2, PLCD1, PLCG1, PLD3, PLEC, PLEKHA5, PLIN3, PLOD1, PLOD2, PLOD3, PLPBP, PLPP1, PLRG1, PLSCR3, PLXDC2, PLXND1, PM20D2, PMPCA, PMS2, PMVK, PNPLA6, PNPO, POC1A, POLA1, POLD1, POLE3, POLK, POLR1A, POLR2C, POLR3GL, PON2, POP5, PORCN, POT1, PPA2, PPARG, PPARGC1B, PPCS, PPEF2, PPFIA1, PPFIBP1, PPIL3, PPIP5K1, PPM1L, PPM1M, PPP1R16A, PPP1R21, PPP1R7, PPP2R2B, PPP2R5D, PPP2R5E, PPP3CB, PPP5C, PRAM1, PRAMEF18, PRCP, PRDM15, PRDM8, PREX1, PRKACA, PRKACB, PRKCB, PRKDC, PRMT2, PRMT7, PRMT9, PROS1, PROSER1, PRPF40A, PRPF6, PRR11, PRR12, PSD4, PSIP1, PSMC2, PSMC5, PSTPIP1, PSTPIP2, PTCD2, PTCD3, PTDSS1, PTER, PTGER2, PTGFRN, PTGR3, PTGS1, PTP4A2, PTPA, PTPN11, PTPN18, PTPN7, PTPRE, PTPRO, PWP2, PXK, PXN, PYGB, QPCT, QPRT, QSER1, R3HCC1L, R3HDM1, RAB11FIP4, RAB15, RAB29, RAB3GAP2, RAB6C, RAB7A, RAB8A, RABEPK, RABGAP1, RABL3, RACGAP1, RAD50, RALBP1, RALGAPA1, RALGAPA2, RANBP17, RANBP3L, RAP1GAP, RAP1GAP2, RAP2C, RASAL3, RBL1, RBL2, RBPJ, RCBTB2, RCC1L, RDH13, REEP4, REEP5, RELL2, REPIN1, RETREG3, REV3L, RFC3, RFT1, RFX5, RGCC, RGL1, RGL2, RGP1, RGS14, RGS18, RHOT1, RHOU, RHPN1, RIC8A, RIF1, RIMS2, RIN3, RIOX2, RIPOR1, RIPOR2, RIT1, RLIM, RMND1, RMND5A, RNASEL, RNF123, RNF138, RNF20, RNF31, RNF38, RNPC3, RNPEPL1, ROBO3, ROGDI, RORB, RPA1, RPGR, RPL27, RPL6, RPP30, RPS23, RPS6KA2, RPS8, RREB1, RRM2, RRP1B, RRP7A, RSPH3, RSPRY1, RTF1, RTKN, RTTN, RUFY4, RXRA, S1PR2, SAE1, SAP130, SARDH, SCAF1, SCAF11, SCAMP4, SCAND1, SCAPER, SCCPDH, SCFD1, SCFD2, SCN3A, SCN9A, SCP2, SDC3, SDR39U1, SEC63, SEMG1, SEPTIN7, SEPTIN8, SERGEF, SERINC2, SERPINH1, SESN2, SETD2, SETD7, SETDB1, SETX, SFI1, SFMBT1, SFXN1, SFXN3, SGPL1, SGPP1, SGTA, SH3GLB2, SH3PXD2A, SH3RF3, SHARPIN, SHISA5, SHLD2, SHMT2, SHPK, SHPRH, SHTN1, SIDT2, SIGLEC5, SIL1, SIPA1, SIRT3, SKAP2, SKI, SLAMF8, SLC10A7, SLC12A2, SLC12A4, SLC12A6, SLC12A9, SLC16A3, SLC16A6, SLC17A5, SLC17A9, SLC18A2, SLC1A5, SLC22A5, SLC23A2, SLC25A10, SLC25A23, SLC25A29, SLC25A36, SLC25A37, SLC25A43, SLC26A11, SLC26A6, SLC27A2, SLC27A3, SLC29A3, SLC30A4, SLC30A9, SLC35B1, SLC35B2, SLC35C1, SLC35D1, SLC36A4, SLC37A4, SLC38A12, SLC38A2, SLC39A1, SLC39A10, SLC39A6, SLC3A2, SLC44A1, SLC48A1, SLC49A3, SLC49A4, SLC4A11, SLC4A2, SLC66A1, SLC6A12, SLC7A7, SLC7A8, SLC8B1, SLC9A1, SLC9A3, SLCO2B1, SLCO3A1, SLF2, SMARCA2, SMARCA4, SMARCC1, SMARCC2, SMC2, SMG1, SMIM29, SMIM3, SMPD2, SMUG1, SMURF2, SNAP23, SNAP29, SNAPC2, SNED1, SNN, SNRNP200, SNRNP25, SNX10, SNX13, SNX16, SNX2, SNX29, SNX30, SNX8, SOAT1, SON, SORBS1, SORBS3, SP100, SPAG5, SPAST, SPATA13, SPATA20, SPATA21, SPCS1, SPHK1, SPINT1, SPINT2, SPON2, SPOPL, SPTBN1, SRBD1, SREBF1, SREK1, SRPK1, SRPK2, SRRM1, SRRM2, SRSF5, SS18L1, SSBP3, SSH2, SSH3, SSR3, SSRP1, ST3GAL6, ST6GAL1, STAB1, STAC, STAG1, STARD3, STARD7, STARD9, STAT4, STIL, STK11, STK32C, STK36, STRADA, STRADB, STRN, STX10, STXBP1, SUCNR1, SUDS3, SUFU, SUGP1, SULF2, SUMF2, SUN1, SUOX, SYAP1, SYK, SYNE1, SYNJ2, SYNRG, SYT17, TAB3, TADA1, TADA3, TAF12, TAMM41, TANC2, TARBP1, TARS3, TAS2R20, TATDN3, TBC1D10C, TBC1D24, TBC1D2B, TBC1D31, TBC1D5, TBC1D8, TBC1D9B, TBCB, TBCD, TBCK, TBX21, TBXAS1, TCF12, TCOF1, TDP1, TENT4A, TEP1, TERF2, TEX2, TFAM, TFEB, TGFBI, TGFBR2, TGFBRAP1, THADA, THAP11, THAP12, THEM4, THOC1, THOC5, THYN1, TIMM23, TIMP1, TK1, TK2, TLE4, TLN2, TLR3, TM6SF1, TM9SF2, TM9SF3, TM9SF4, TMA7, TMC8, TMCC1, TMED1, TMEM129, TMEM130, TMEM131L, TMEM135, TMEM14A, TMEM150A, TMEM164, TMEM168, TMEM170B, TMEM175, TMEM183A, TMEM201, TMEM209, TMEM230, TMEM236, TMEM254, TMEM26, TMEM45B, TMEM59, TMEM63A, TMEM63C, TMEM65, TMEM71, TMEM87A, TMEM94, TMOD3, TMT1A, TMX4, TNFAIP2, TNFRSF11A, TNFRSF1B, TNFRSF9, TNFSF15, TNK2, TNKS2, TNPO2, TNRC6B, TNS1, TNS3, TOB1, TOM1, TOP1MT, TOP2A, TOP2B, TOR1AIP1, TP53I11, TPCN1, TPR, TPRG1L, TRAF1, TRAF3IP2, TRAF7, TRAM2, TRAP1, TRAPPC12, TRERF1, TRIM10, TRIM32, TRIM41, TRIM67, TRIM8, TRIO, TRIP10, TRMT1L, TRMT44, TRPM4, TRPS1, TSC2, TSC22D1, TSLIG3A, TSNARE1, TSPAN17, TSPAN4, TTC21A, TTC21B, TTC28, TTC3, TTC7A, TTLL4, TTN, TTYH2, TUBG1, TUBGCP4, TUBGCP5, TULP4, TUT7, TWSG1, TYK2, TYMS, TYRO3, TYSND1, TYW1, UBAC1, UBAP1L, UBE3A, UBE3B, UBE4B, UBL7, UBXN6, UFD1, UGP2, ULK2, ULK4, UNC119B, UNC13B, UNC13D, UNC5C, UNC93B1, UPF2, UQCC2, UQCR11, UQCRC1, UQCRC2, URB2, URI1, USF2, USP14, USP24, USP3, USP31, USP32, USP34, USP36, USP4, USP48, USP6, USP7, USP8, UTP3, UTRN, UVRAG, VAMP3, VAMP8, VARS1, VARS2, VASH1, VAV3, VCAN, VCL, VEPH1, VGLL2, VPS13A, VPS13B, VPS29, VPS35L, VPS41, VPS45, VTI1A, VWA8, WARS1, WAS, WASHC1, WASHC2A, WDFY2, WDFY3, WDFY4, WDR18, WDR3, WDR37, WDR41, WDR44, WDR46, WDR48, WDR54, WDR70, WDR77, WDR81, WDR91, WDTC1, WEE1, WIPI1, WNK1, WWC2, XAF1, XBP1, XKR3, XPO7, XPOT, XPR1, XRCC5, YIPF6, YKT6, YPEL2, YPEL4, YTHDC2, YY1, ZBTB20, ZBTB4, ZBTB40, ZBTB44, ZBTB48, ZBTB7C, ZC3H14, ZC3H15, ZCCHC2, ZDHHC24, ZDHHC4, ZEB2, ZFAND2B, ZFYVE27, ZHX3, ZIC2, ZMIZ1, ZMYM2, ZMYM3, ZMYM4, ZMYND11, ZNF106, ZNF146, ZNF185, ZNF226, ZNF236, ZNF266, ZNF280C, ZNF302, ZNF326, ZNF385A, ZNF414, ZNF451, ZNF469, ZNF473, ZNF561, ZNF589, ZNF652, ZNF721, ZNF74, ZNF761, ZNF804A, ZNF805, ZNF808, ZNF83, ZNF90, ZYG11B
